Source: Rummagene, which extracts columns of genes from supplementary tables. Genes are given as human symbols even where the study used another organism, and not in the table's order.

Genes (15): IL32, SERPINB1, IL17RA, IL13RA1, SERPINB10, SERPINA1, IL4R, SERPINF1, IL6R, IL2RB, SERPING1, IL7R, IL6ST, ILF3, IL10RA
Column: bbab446.nxml--Gene

Paper: PMC8574485
